Paper: PMC8468894
Source: Rummagene, which extracts columns of genes from supplementary tables. Genes are given as human symbols even where the study used another organism, and not in the table's order.

Column: cells-10-02198.nxml--Unnamed_1
Caption: of iron for ISC biogenesis, heme biosynthesis, and metalation of other iron-containing mitochondrial proteins (**Table 1**)  Conservation of proteins involved in maintaining mitochondrial iron homeostasis. (SA = sideroblastic anemia; MMDS = multiple mitochondrial dysfunctions syndrome)Por1/Por2DMT1PCBP2MFRN1/MFRN2-ABCB10MCUSFXN1-5Nfs1ISD11ACP1FXNISCUFDX2FDXRHSPA9HSC20GRPEL1GLRX5ISCA1ISCA2IBA57NFU1NUBPLBOLA3BOLA1ABCB7ABCB8Hem15COX10COX15HCCSMmt1/Mmt2Slc25a39FLVCR1bPGRMC1HBP-1
Genes (26): ABCB10, ABCB7, ABCB8, ACP1, BOLA1, BOLA3, COX10, COX15, FDX2, FDXR, FXN, GLRX5, GRPEL1, HCCS, HSCB, HSPA9, IBA57, ISCA1, ISCA2, ISCU, LYRM4, MCU, NFU1, NUBPL, PCBP2, PGRMC1
